Gene lists read by software from the paper's tables and supplementary files (Rummagene). Names were converted to human gene symbols, whatever the organism studied; row order is not kept.

Genes (15): KIR2DL1 ITGA1 KLRC1 KLRC2 ITGAE KIR2DL3 NCR1 LILRB1 KIR2DS4 NCR2 CD69 KLRK1 KIR2DL4 CD9 KIR3DL1
Column: fimmu-13-918550.nxml--Phenotype
Caption: receptor profile, degranulation capacity, and cytokine secretion functions of dNK cells during pregnancy ( **Table 2**)  Phenotypes and function of human decidua NK cells in the first trimester, second trimester, and term trimesterCD56+ CD16−KIR2DL1KIR2DS1KIR2DL2/3NKG2DNKG2ANKp30NKp46NKp80NKp44CD107aIFN-γTNF-α

Genes (8): NCAM1 KIR2DS1 NCR3 LAMP1 KLRK1 KIR2DL1 KLRC1 KLRF1
Column: fimmu-13-918550.nxml--Frequency_of_dNK

Paper: PMC9198966
